Paper: PMC5449958
Gene lists read by software from the paper's tables and supplementary files (Rummagene). Names were converted to human gene symbols, whatever the organism studied; row order is not kept.

Column: br-06-06-0654.nxml--Gene_symbol
Caption: of DEGs, 72 DEGs were identified with 66 upregulated genes and 6 downregulated genes (**Table III**)  Differentially expressed genes (n=72) in eutopic endometrium samples from women with endometriosis versus healthy control subjectsENSG00000251459ENSG00000146678ENSG00000197632ENSG00000125740ENSG00000124882ENSG00000137675ENSG00000166670ENSG00000143768ENSG00000156076ENSG00000164287ENSG00000172061ENSG00000249306ENSG00000233913ENSG00000243290ENSG00000145642ENSG00000122641ENSG00000139445ENSG00000090104ENSG00000149968ENSG00000170345ENSG00000211934ENSG00000123358ENSG00000179388ENSG00000112715ENSG00000253125ENSG00000198576ENSG00000083782ENSG00000162975ENSG00000109321ENSG00000175592ENSG00000128564ENSG00000171246ENSG00000162772ENSG00000106366ENSG00000095752ENSG00000163395ENSG00000108684ENSG00000119508ENSG00000127377ENSG00000280178ENSG00000132938ENSG00000174460ENSG00000099953ENSG00000183876ENSG00000254254ENSG00000244953ENSG00000128422ENSG00000120738ENSG00000142871ENSG00000164949ENSG00000187479ENSG00000087494ENSG00000122877ENSG00000120129ENSG00000275993ENSG00000149090ENSG00000006327ENSG00000138166ENSG00000142494ENSG00000145536ENSG00000102547ENSG00000114315ENSG00000170801ENSG00000119681ENSG00000267519ENSG00000102760ENSG00000184709ENSG00000143556ENSG00000241945ENSG00000123201ENSG00000225407ENSG00000093072
Genes (59): MMP11, EREG, INHBA, WIF1, LOC102724428, SLC47A1, MMP3, EGR3, ASIC2, CDC20B, AREG, CAB39L, LRRC26, EPYC, ADA2, LRRC15, KCNF1, NPTX1, FOSL1, NR4A3, VGF, C11orf96, FOXN4, EGR1, HES1, GEM, SERPINE1, PAMR1, S100A7, ATF3, FOS, RGS1, SHISAL2B, IGFN1, SERPINB2, LTBP2, HTRA3, EGR2, PTHLH, ARSI, DUSP5, TNFRSF12A, FOSB, CRYGN, MTUS2, NR4A1, DUSP1, MMP10, LEFTY2, IL11, PWP2, RGCC, KRT17, ZCCHC12, MMP27, IGFBP1, CCN1, ADAMTS16, ARC

Column: br-06-06-0654.nxml--Ensemble_ID
Genes (60): ADA2, ARSI, S100A7, PWP2, GEM, FOS, ASIC2, MMP10, LRRC15, CCN1, FOSB, SERPINB2, EPYC, ATF3, LRRC26, SLC47A1, EGR1, DUSP5, ARC, AREG, MMP11, PAMR1, SERPINE1, KCNF1, PTHLH, MMP3, ADAMTS16, MTUS2, VGF, FOXN4, EGR3, IL11, LOC102724428, CRYGN, EGR2, CAB39L, LEFTY2, HTRA3, IGFN1, TNFRSF12A, ZCCHC12, KRT17, RGCC, VEGFA, HES1, WIF1, INHBA, LTBP2, C11orf96, IGFBP1, SHISAL2B, FOSL1, NPTX1, MMP27, CDC20B, NR4A3, DUSP1, EREG, RGS1, NR4A1
